Paper: PMC7933519 (part 3 of 7)
Gene lists read by software from the paper's tables and supplementary files (Rummagene). Names were converted to human gene symbols, whatever the organism studied; row order is not kept.

Column: Table_4.XLSX-4u-Unnamed_2
Caption: sprint exercise 30 min post and 24 h post exercise, identified 7,844 significant DMPs (**Supplementary Table 4a**)  Click here for additional data file
Genes (40): AKT2 NR1H3 INSR GSK3B PTPRF PRKAB1 PPARGC1A PPP1CC ACACB MLXIPL PRKAA1 RPS6KA2 PTEN NFKBIA PYGM TNF CREB3L2 SLC27A1 NFKB1 MAPK10 SLC27A3 PRKAG1 SLC2A1 PTPN1 PIK3CD PRKCZ PIK3R1 RPS6KA3 PCK2 MTOR IRS1 RPS6KA1 OGA TBC1D4 FOXO1 MAPK8 OGT AKT3 PRKCB PRKAG2

Column: Table_4.XLSX-4v-Unnamed_2
Caption: sprint exercise 30 min post and 24 h post exercise, identified 7,844 significant DMPs (**Supplementary Table 4a**)  Click here for additional data file
Genes (75): SH3KBP1 EPN3 RBSN RAB35 SNX32 GRK5 CAPZB RAB10 WIPF1 AP2A2 VPS37C GRK2 ARFGEF2 LDLRAP1 IQSEC2 HSPA1A RAB5A PARD6G SMAP2 SNX1 CAV1 IGF1R PIP5K1C TGFBR2 CYTH3 MVB12B AP2A1 DNM2 RNF41 PSD3 AGAP2 CCR5 SRC SNX12 ARRB1 SH3GLB2 RAB11FIP4 RAB31 EHD2 CXCR4 GBF1 VPS36 AGAP1 EPS15L1 PRKCZ WIPF2 LDLR ARPC4 MDM2 BIN1 WASHC3 VPS37B IGF2R ACAP3 EPN2 KIF5C CAPZA2 ARFGAP1 IQSEC1 CAPZA1 IQSEC3 CYTH4 CHMP7 CLTB VPS37D GIT1 STAM2 RAB11FIP3 CLTC ITCH AGAP3 KIF5A HLA-A ARFGAP3 SNX6

Column: Table_4.XLSX-4w-Unnamed_2
Caption: sprint exercise 30 min post and 24 h post exercise, identified 7,844 significant DMPs (**Supplementary Table 4a**)  Click here for additional data file
Genes (59): CXCR4 SEMA7A RHOD BMPR1B SEMA4G PLXNA4 NRP1 LIMK2 FYN KRAS WNT5B SLIT1 RASA1 RGMA RGS3 SEMA3G PAK6 PAK2 ABLIM3 EFNB1 NFATC4 SEMA3C GSK3B EFNA2 SEMA4B CAMK2B RAC2 WNT5A PPP3CA PIK3CD SEMA4C PLXNA1 LRRC4C SRGAP3 ROCK2 SLIT3 PARD6G SEMA5B PAK3 PIK3R1 ARHGEF12 PDK1 PRKCZ NCK2 EPHB1 GNAI2 UNC5D PLXNB2 EFNA4 BOC MYL12A PRKCA BMP7 UNC5C PLXNB1 EPHB6 SRC PLXNC1 PLCG2

Column: Table_4.XLSX-4x-Unnamed_2
Caption: sprint exercise 30 min post and 24 h post exercise, identified 7,844 significant DMPs (**Supplementary Table 4a**)  Click here for additional data file
Genes (87): ERBB4 NFKB1 DUSP3 CACNA1C TP53 MRAS CACNA2D3 RAP1B AKT2 MAP4K2 CACNG4 PDGFA ARRB1 CHUK TGFBR2 MEF2C MAPK14 AKT3 NTF3 MAP2K3 MAPK8 RASGRF1 CACNB2 NTRK1 ECSIT MAP3K5 CACNB4 CACNA1I MAPKAPK3 PRKCA RPS6KA3 FGFR1 KRAS PAK2 NFATC1 ERBB3 IGF1R FLT1 PRKCB MAP3K11 MAPK8IP3 FGF2 FAS DUSP5 PDGFD TGFA PPP5C MAP3K1 HSPA1A RAC2 IRAK1 CACNA2D4 MAP4K4 LAMTOR3 INSR EFNA4 FLT3 RASA1 GADD45G RASGRP3 NTRK2 CACNA1B EFNA2 RPS6KA5 CACNA1F MECOM MAPT VEGFA TAOK3 CSF1 KITLG RPS6KA1 MAPK10 CACNB1 RASGRF2 TAOK2 CACNA2D2 DAXX IL1R1 RPS6KA2 NGFR RELB MAP3K4 FLT3LG PPP3CA MAP2K4 TNF

Column: Table_4.XLSX-4y-Unnamed_2
Caption: sprint exercise 30 min post and 24 h post exercise, identified 7,844 significant DMPs (**Supplementary Table 4a**)  Click here for additional data file
Genes (47): PDE3B TRIP10 PRKAB1 IRS1 PRKAR1A PHKA1 PPP1CC INSR GSK3B AKT2 PIK3R1 TSC2 FLOT1 INPP5K HKDC1 HK1 FASN MTOR CALM2 PRKAG1 KRAS AKT3 INPPL1 SOCS2 MAPK8 SHC3 PIK3CD SORBS1 PRKAR1B PRKCZ PHKA2 PPP1R3F PTPN1 ACACB PTPRF FBP1 PRKAG2 MAPK10 RPTOR PRKAR2B SOCS1 PCK2 PPARGC1A PYGM RHEB PRKAA1 FOXO1

Column: Table_6.xlsx-a-Gene_Symbol
Caption: 879 genes that were significantly differentially expressed post-exercise (471 upregulated/408 downregulated - List in **Supplementary Table 6a**)  Click here for additional data file
Genes (794): CPEB4 ITPRIP PFKP MT2A ZMIZ1 ZDBF2 IL6R FAM13C TRA2A PDE10A KPNA5 MT1HL1 UAP1L1 SLC25A30 OFD1 CHST3 NR4A1 IL1R1 THBD ABRA HMCN1 LRRC38 NAP1L5 TRIM52 STEAP1B TM6SF1 ABLIM3 FAM20C KLHL31 SLC28A1 NAALAD2 OR8K5 TBC1D8 KCNJ2 ALG2 CHST15 PTPN4 BACH1 SIM1 DIAPH1 ADRB2 HEMK2 MAFG ELMOD2 ZFP14 C1QTNF9B PLIN4 PDE4D GABARAPL1 PODXL ZKSCAN2 TP63 ANGPT1 GNG11 SLFN11 BTN3A2 DCP2 DNAJB5 GNAL NAIP PPP1R10 FOXN2 ANKAR SLC66A2 SPRR2A PPP1R15A NFIL3 MCRIP1 MT1B ZNF33B EGR3 THRB ZNF273 JCAD KLHL40 TFIP11 KLHL21 PDE2A ZBTB41 STXBP1 TMEM209 OR4X1 DDIT3 ZFAND5 MCCD1 SLC38A3 SMAD1 IDI1 ATOH8 REEP2 FOSL2 PDE7A ASB18 IFT20 DLL4 ZFHX4 TRMT2B POLR2A LAMA4 STOM PLEKHG2 MAP3K6 RND3 SH3GL1 JAK2 CRISPLD2 SLC11A2 CCDC141 BTN3A1 TNFRSF12A AGO2 SLC22A5 CNNM4 ACTB FZD4 MSS51 SLC38A4 ADAM15 IL17RA RBM11 WDR74 GAB1 DORIP1 APEX1 MYH10 TOB2 NRN1 SOCS7 NMRK2 MAB21L1 VEGFA RHOBTB2 TSC22D2 TMEM131L KBTBD2 ATXN3L EPHX3 ZHX3 KIT PHC2 PLOD2 RFTN2 RIGI TNFRSF1A PCDH9 CYP2R1 PPARGC1B MT1M FGFBP2 PIK3R1 SLC35A1 NR3C2 ABCG1 MYO1C ARHGAP28 TAS2R31 LRRTM4 ADH1A ZNF445 CD58 SRGN GADD45A ATXN7L2 DOK7 SLC25A18 GLCCI1 MRTFB H3-5 ANKRD36B EEIG2 MYOG TAS2R13 NPC1 PIP4P1 RARA STARD9 TRIB1 MKNK2 GOLPH3L IKZF2 IP6K3 RRAD ABCA10 TXNDC11 ANO2 CCDC68 SMPDL3A FGFR1 LRRC66 ADAMTS9 BAIAP2 LXN TMEM140 IRF2BPL NNMT SHISA2 ZMYM1 ACVR1 KLF10 OR1E2 KLF11 SGK1 SLC25A25 IFT80 RHOBTB1 IL33 RGS2 TPCN1 HES1 EPHB4 PRKAG2 GPR157 BCAS2 JMY FAXDC2 CORO1C CRK KLF6 ARRDC4 TXLNA ZBTB43 DNAJB1 MOCS2 TANGO2 LPL USP40 JOSD1 CERK MAP3K14 BTBD8 KIAA0408 TYRP1 ERG TENT5C RAET1E CC2D2A MEOX1 TRIM45 LRRC37B ATXN7L1 SLC19A2 VPS18 PPP2R1B KMT5B SRA1 EIF5 TTC14 LONRF3 ANGPTL2 ISOC1 KANSL1L SLC7A5 APOL4 RASD1 RHOJ STC2 DMXL2 BHLHE40 IFT81 MIA2 USP36 ST3GAL5 MYLIP TAS2R19 ASB15 IRS2 PARG TEK CISH TM4SF18 CFAP97D1 RRAGC IFI44L GLUL VSIG10 ASB5 LPIN1 PRMT2 HS3ST5 CLEC2D TP53INP2 ZNF331 ZNF383 PHKG1 AOPEP ARHGAP19 ZNF618 TGIF1 MROH8 EEIG1 ALG10 RSRP1 MRE11 COA7 FMO2 PDK4 ESYT1 E2F3 DDR2 PHLPP2 IFI44 RPGRIP1L VRK1 VGLL2 ARHGAP18 TTLL7 DLGAP4 IER5 PUS7L WHAMM CARF RNF125 SMG1 HEYL ANKRD36C SYNJ2 NOS3 ZFP3 POPDC2 HFM1 LMOD1 APBB3 CTTNBP2NL CEP85 GLIPR1L2 PDE8A DBP FAM135A RAB3IP ADGRL2 CLCN5 ZNF100 SPTSSA MAGI1 NCAPD2 LRRC8B USP54 PWWP3B PIK3C2B PI15 EIF4A1 BOLL GK5 SLC20A1 ANGPTL4 PDIK1L SCML1 ST6GAL1 RPS2 XIRP1 CNTNAP3 TET1 STARD7 TMEM70 UCP3 CSF3 SLC25A33 WDR81 GSAP RBL1 C5orf63 CTXN3 HAUS6 FTL PPDPFL IRF2BP2 GALNT15 TLE1 SIKE1 ALG11 ERRFI1 MMS22L FJX1 MT1H OR5H2 SLC3A2 RAP2A ADM PKD1L1 MYO10 LRIG2 PFKFB1 EMCN KDR CHAC1 USP2 MCC TMEM87B INSIG2 SLC25A40 ENTREP1 AADAT PDZD2 TP53INP1 PPARGC1A RPS3 ZNF33A CDS2 SPATS2 ALPK3 ATP2C1 DACH1 PMP22 ABCA5 SH2B3 GEM FLRT2 PHACTR2 MCTP1 VHL S1PR1 GNPDA1 JUNB SLC2A12 TRIM63 CCDC9B ENC1 SEPTIN11 AVPI1 CRY1 ZNF189 CD300LG C20orf204 HAPLN3 PLXNA2 UPF3B ARHGAP24 ZNF740 PPRC1 SLC35A5 DYRK2 HES4 AIF1L EMP1 MIDN TRIM7 CDADC1 XPO4 MAFK AVIL LTBP1 ANXA3 ARB2A ERCC4 PDE1A CCN1 MYOD1 GTF2IRD1 RIMKLB ADAMTS1 SLC26A11 RTN4RL1 FN3K PPTC7 RAB11FIP1 HK2 CMKLR1 DLL1 ATP1B3 B3GLCT POP1 TOB1 KAT6B FOXO1 ADH1C CCDC88C TCEANC FBXW7 NHERF2 METTL4 DENND10 ANKRD26 GADD45B HSPA8 ETS2 ARHGEF37 POLD3 ITGB6 CSRNP1 ABHD2 METTL25 PITPNC1 PDP1 SPX VEGFD SLC16A6 RSPO3 SOX7 KLF13 SEC16B SAMTOR PER3 PPM1K PLEKHG1 ELL2 ERCC6L2 CFAP69 PIM3 STH POR TOR3A SEMA3C DHX35 DDX60L GEN1 FILIP1L NUFIP2 FLCN RRS1 MX2 SIRAL2 HMGCLL1 IFRD1 FAM110B TNFRSF1B MTMR4 SLC37A1 ADAM22 MEOX2 OLFML1 CTDSP2 RETREG1 SDC4 NIPAL3 RCN1 SEPHS2 WNT9A ANKRD29 DENND2C NT5C2 ZNF658 MAP3K2 P2RX6 GNPDA2 SLC16A10 TRPM7 FAP AQP3 DIXDC1 PTTG2 DGKD HEY1 FAM111A ZSWIM6 IRF1 HERC6 MSTN KLHL3 CEP162 IER2 KY C19orf12 KLRG1 B3GNT5 RAB30 ANKRD1 DIPK1A CPT1A TOGARAM2 OR4A47 ZBTB16 OTUD1 ERMARD HLF DNAJC28 RNF150 BCO2 PLCB4 MKKS GARIN4 IDH1 B3GALT1 PIK3IP1 FGF6 ZNF471 CMAS ERMP1 TBX3 SH3BP5L SLC7A6 KRT6B MT1X COLGALT2 CES3 SLC20A2 FNIP2 WNK1 LATS2 CCNL1 JUN SLC12A2 CILK1 FBXL20 SLC22A3 TOGARAM1 IER3 CX3CR1 ATF3 MAT2A FAM124B H1-4 NPHP1 RPL7A ZBTB21 CCDC66 MPHOSPH9 NDRG3 CIC SAMD13 RESF1 ITPR3 PLEKHF1 KCNQ4 SPOPL RAB15 NCEH1 FOSB FOS MT4 SLC16A3 NOCT BCL2L1 DUSP10 CDCA7L PPP1R27 PKN3 PXDC1 TCF4 RELT MAFF INO80C SLC18B1 CDKN1A PTGDR AK9 ESR1 ASB2 AGPAT2 SLC38A9 SETDB2 TLE3 MAP2K3 TIA1 SMAD7 MAMDC2 FCN3 P2RY8 CNPY1 SLC46A3 MYLK4 EIF2AK3 TLCD3A TTLL13 ENG ATPSCKMT MNT SYNPR ZMYND8 PLXNC1 PKDCC CPEB3 CCDC146 ZC3H12A CEBPB H6PD PRKACB USF3 TCAIM CHSY3 ATP6V1F ZFP36L1 NEDD9 AP5M1 APPL2 EGR1 ZNF20 TMEM120B FBXO4 ZNF717 MT1G ZNF248 PPP1R3B HERC3 LINGO4 MYC ZCCHC2 PPIP5K2 HDAC9 ATOSA FAT4 FANCM DUSP1 EYA1 TMCC3 JUND SIK2 ACTN4 TEX12 SLC15A4 ZCCHC8 CLCN6 AP3M2 SEMA6D ZC3H6 EPHB1 DDIT4 SLC9B2 KLF3 CASP8AP2 METTL24 ASPN PCNT PTTG1 GPCPD1 SLC6A8 ACVR2A NR4A3 CHMP1B RIPOR2 PPARD FMNL2 ZNF705A KPNA2 TIMP3 CBARP WLS SLC39A14 GDNF SH3BP5 SMG8 FAM43A FKBP5 GPAT3 C1QTNF9 BCAR1 C1QTNF3 NOP58 OSGIN1 PERM1 NFE2L2 BMP5 ZNF443 FRK MED26 SRSF5 SOS1 PIM1 SMAD3 SNAPC1 PRPF39 ZCCHC9 KDM4A GZF1 SLC38A1 NRG1 SGPL1 PXT1 BBS4 MAFB CEP170 RASA1 TESPA1 MACO1 PDGFA MAOA ANKRD9 SLC16A12 PRPH2 DAPK3 LFNG FABP7 LRRN1 PPP1R3C DET1 BBS9 PPFIA4 FLRT3 SNN TMEM220 ENAM RAPGEF1 KIAA0586 CEP44 ARRDC2 ATP1B4 SAMD9L DAAM1 TAOK2 RIMOC1 FZD7 NR1D2 GPX3 GBP1 PREX2

Column: Table_6.xlsx-b-431_genes_that_were_differentially_methyated_across_analyses_and_differentially_expressed_in_Rundqvist_et_al_2019
Caption: 879 genes that were significantly differentially expressed post-exercise (471 upregulated/408 downregulated - List in **Supplementary Table 6a**)  Click here for additional data file
Genes (422): IER5 RGS2 GK5 MAOA REEP2 TPCN1 GDNF ZMYND8 ZSWIM6 ARHGAP24 EPHX3 SEMA6D CCDC68 AGPAT2 TIA1 GPX3 SLC3A2 ANGPT1 ST3GAL5 TMCC3 LTBP1 NRG1 LRRN1 IL17RA FBXW7 TBX3 RAB15 FN3K LRRC38 PPFIA4 WHAMM PFKP SH3BP5L PCNT SLC46A3 RARA PDGFA NEDD9 FBXO4 USP36 TMEM70 TTLL7 MYOD1 DLL4 MKNK2 JUN RIMOC1 SLC11A2 HES1 FAT4 DGKD ADAM15 ERMP1 GLUL TSC22D2 LATS2 SIKE1 ZNF20 RIPOR2 TAOK2 FOXO1 TRMT2B PPP2R1B MAMDC2 MT1X CTDSP2 SLC16A10 IP6K3 OFD1 SLC38A1 FOS KLF6 ZMIZ1 FZD7 DAPK3 TNFRSF1B CHSY3 PCDH9 NFE2L2 AP3M2 FAM135A FLRT2 ADAMTS1 GAB1 SYNPR SLC16A3 FTL DCP2 EIF5 ZCCHC2 FAM111A NIPAL3 BBS9 ANGPTL4 ADAM22 ATXN7L2 AADAT ACVR1 BBS4 JAK2 SLC25A40 DET1 TYRP1 PIK3C2B PRMT2 DIXDC1 GNAL SGK1 TRA2A MAP2K3 KLF10 GEM SLC25A18 CNPY1 NRN1 ZNF445 WDR81 MYH10 PIK3R1 ADM PER3 DENND2C VRK1 GNPDA2 PLEKHG1 TXLNA CCN1 POLR2A GEN1 PIK3IP1 HES4 PDE10A PLXNC1 PPM1K PREX2 ASB2 PDE8A ABLIM3 ATXN7L1 BCAR1 ABCA10 SIRAL2 SH3BP5 SYNJ2 TOGARAM2 ZNF471 CCDC88C HK2 TRIM45 MYO10 SLC26A11 SLFN11 MAP3K6 RRAD CDKN1A HFM1 JMY TBC1D8 THBD CLCN6 ANKRD26 BTN3A2 PPARD HLF NR3C2 CERK SAMD9L CC2D2A TET1 RHOBTB2 CCDC141 ESYT1 DLL1 POR DLGAP4 PDZD2 KBTBD2 EGR3 DDIT4 PDE2A IDH1 ATP2C1 MAP3K14 SLC20A2 RNF125 ANKRD29 TENT5C WDR74 PHACTR2 ZFP3 DUSP1 SLC38A3 KY FCN3 ATF3 ITPRIP MED26 ENC1 SLC15A4 TFIP11 ADRB2 FJX1 PTTG1 ERCC4 ABCG1 SH3GL1 ZNF33B ARHGAP18 FKBP5 CCDC146 CHST15 SIM1 ZNF383 TMEM140 FOSL2 SLC38A9 SLC39A14 MYO1C TRIM7 TMEM209 IRF2BP2 PHLPP2 FRK AGO2 SEC16B MX2 GOLPH3L RASA1 TM6SF1 PPP1R3C RHOJ TOB1 ABHD2 RAP2A CMAS SAMD13 RELT BAIAP2 SH2B3 WNT9A SEMA3C DDR2 KDM4A ABCA5 C19orf12 ZNF273 GSAP SMAD1 FMNL2 DOK7 HMCN1 RBM11 DIAPH1 ZNF33A NOP58 C1QTNF3 GNPDA1 RCN1 PLEKHG2 CTXN3 PITPNC1 PLXNA2 LRIG2 NCAPD2 CD300LG TTC14 CILK1 IL6R TMEM131L ZC3H12A B3GNT5 JCAD NPHP1 PPARGC1A ACVR2A ERG EPHB1 DHX35 SMPDL3A KLF13 IFT80 THRB FZD4 ARRDC4 TLE3 C1QTNF9B WNK1 NOS3 NAP1L5 LMOD1 CIC GTF2IRD1 RSPO3 SOCS7 CPEB4 PRKACB ADGRL2 PDE1A KPNA2 TCF4 ENAM DNAJC28 RBL1 TIMP3 GLCCI1 DDX60L SRA1 VSIG10 IER3 CD58 NT5C2 VGLL2 TGIF1 FGFR1 LAMA4 STARD9 OR8K5 ESR1 HDAC9 MAGI1 ZFHX4 ALPK3 LPIN1 ZNF248 MYC ZBTB41 RRS1 SDC4 TP53INP2 SEPHS2 SLC22A5 BMP5 RND3 FAM20C ST6GAL1 STARD7 PPRC1 IFRD1 KPNA5 TP53INP1 ATPSCKMT MRTFB MTMR4 LFNG SOS1 RNF150 SNN GPR157 FAP TOR3A ZNF740 AOPEP SLC25A33 PPARGC1B DAAM1 LRRTM4 ZKSCAN2 BCL2L1 JUND ZCCHC8 HEY1 PDE4D CEBPB TXNDC11 MCTP1 ADAMTS9 CDCA7L ZMYM1 PKD1L1 GADD45B NCEH1 RPGRIP1L DDIT3 IRS2 SIK2 TANGO2 SHISA2 CCNL1 ARB2A E2F3 PODXL SLC37A1 FOSB RAPGEF1 FAXDC2 CRK DORIP1 PLOD2 NDRG3 CCDC66 FOXN2 CRY1 EIF4A1 ELMOD2 APEX1 EIF2AK3 CDADC1 ARRDC2 NR4A1 EPHB4 CPEB3 ASB18 PPP1R3B PRKAG2 ZNF618 PHC2 PDIK1L SPATS2 MYLIP STC2 PPP1R15A MCC PKN3 ATP1B3 DACH1 RAB3IP CTTNBP2NL RHOBTB1 S1PR1 VEGFA RAB11FIP1 BHLHE40

Column: Table_6.xlsx-c-61_genes_that_were_differentially_methyated_across_ALL_analyses_and_differentially_expressed_in_Rundqvist_et_al_2019
Caption: 879 genes that were significantly differentially expressed post-exercise (471 upregulated/408 downregulated - List in **Supplementary Table 6a**)  Click here for additional data file
Genes (60): EPHB1 ATXN7L2 RHOBTB1 ATP2C1 PDE2A ADM PRKAG2 DENND2C MAP2K3 MYO10 LTBP1 NEDD9 SYNJ2 PDE4D RCN1 ZMIZ1 ARB2A GAB1 PCDH9 VEGFA DUSP1 DHX35 FAM111A NR4A1 BAIAP2 RASA1 POR LFNG KBTBD2 DLGAP4 ZNF248 NIPAL3 PPP1R15A DGKD CDADC1 HMCN1 PDGFA ENC1 KY GK5 WDR81 IER3 ADAMTS9 DLL4 CCDC88C LPIN1 SLC26A11 NPHP1 MAGI1 PLOD2 SLFN11 LRRTM4 SLC15A4 GNAL AOPEP MYH10 PLXNA2 IRS2 RIMOC1 ARHGAP24

Column: Table_6.xlsx-d-Unnamed_2
Caption: 879 genes that were significantly differentially expressed post-exercise (471 upregulated/408 downregulated - List in **Supplementary Table 6a**)  Click here for additional data file
Genes (18): PDE4D DUSP1 VEGFA ADM ATXN7L2 BAIAP2 PLXNA2 IRS2 SLFN11 PRKAG2 PPP1R15A DGKD PDE2A MAP2K3 ZMIZ1 NR4A1 POR RCN1

Column: Table_6.xlsx-e-Unnamed_2
Caption: 879 genes that were significantly differentially expressed post-exercise (471 upregulated/408 downregulated - List in **Supplementary Table 6a**)  Click here for additional data file
Genes (14): ATP2C1 NIPAL3 MAGI1 GAB1 CCDC88C FAM111A RHOBTB1 HMCN1 MYO10 LRRTM4 NEDD9 CDADC1 MYH10 LTBP1

Column: Table_6.xlsx-f-Unnamed_2
Caption: 879 genes that were significantly differentially expressed post-exercise (471 upregulated/408 downregulated - List in **Supplementary Table 6a**)  Click here for additional data file
Genes (15): SLC15A4 SLC26A11 DUSP1 IER3 PDE4D PDE2A PLXNA2 MAP2K3 PPP1R15A SYNJ2 LPIN1 POR VEGFA IRS2 ADM

Column: Table_6.xlsx-g-Unnamed_2
Caption: 879 genes that were significantly differentially expressed post-exercise (471 upregulated/408 downregulated - List in **Supplementary Table 6a**)  Click here for additional data file
Genes (21): DHX35 MYH10 ATP2C1 ARHGAP24 LTBP1 LRRTM4 MYO10 RHOBTB1 FAM111A PLOD2 DENND2C NIPAL3 HMCN1 GAB1 PCDH9 EPHB1 NEDD9 CCDC88C MAGI1 AOPEP GK5

Column: Table_6.xlsx-h-Unnamed_2
Caption: 879 genes that were significantly differentially expressed post-exercise (471 upregulated/408 downregulated - List in **Supplementary Table 6a**)  Click here for additional data file
Genes (13): MYO10 NIPAL3 NEDD9 RHOBTB1 HMCN1 MYH10 LRRTM4 ATP2C1 LTBP1 CCDC88C GAB1 FAM111A MAGI1

Column: Table_6.xlsx-i-Unnamed_2
Caption: 879 genes that were significantly differentially expressed post-exercise (471 upregulated/408 downregulated - List in **Supplementary Table 6a**)  Click here for additional data file
Genes (10): VEGFA DUSP1 PPP1R15A POR ADM PDE2A IRS2 MAP2K3 PDE4D PLXNA2

Column: Table_2.XLSX-2b-Unnamed_2
Caption: For KEGG pathway analysis, in post vs. baseline contrasts (**Supplementary Table 2a**)  Click here for additional data file
Genes (75): GADD45B NGFR RASGRP2 MAP4K4 MAX CACNA1C MAP3K7 PRKCA TAB2 RASGRF1 MECOM VEGFA NTRK2 PPP3CA INS DUSP6 FGFR1 EFNA4 PLA2G4E CACNA2D4 AKT1 RASA2 FGF18 RPS6KA4 CACNA1D FGFR4 CACNA1I CACNG2 CACNB1 IKBKB MAP3K4 NFATC1 PLA2G4A SOS2 CACNA1E CACNA2D3 PPP3CB CACNG4 FLNA DUSP7 TAOK1 TAOK3 IL1RAP MAPK10 STK4 DUSP10 PRKACB AKT3 IKBKG MAP3K13 PPM1B CACNA2D2 PDGFD DUSP9 NTF3 FOS BDNF EPHA2 MAPT DUSP1 TGFBR2 ANGPT2 GNA12 CACNA1B PLA2G4F ATF2 RPS6KA2 TAOK2 MRAS CACNA1F PRKCG MAP3K8 MAP2K4 DDIT3 FAS

Column: Table_2.XLSX-2c-Unnamed_2
Caption: For KEGG pathway analysis, in post vs. baseline contrasts (**Supplementary Table 2a**)  Click here for additional data file
Genes (51): ABLIM2 CAMK2B MYL12A SSH1 EFNA4 GDF7 UNC5C SEMA3F SRGAP1 PLXNB3 PAK6 PLXNA4 DCC PPP3CB NGEF NTN4 PLCG1 PLXNB2 PARD6G RYK EPHA2 EPHB2 EFNB1 ROBO3 NTNG1 PPP3CA SEMA5A EFNB3 PRKCA SEMA4C NCK1 SLIT3 SSH2 PLXNA3 NCK2 PRKCZ PLXNA2 SEMA3B ABLIM1 SEMA4D PARD3 SMO ARHGEF12 NTN3 EPHB4 SEMA6A GNAI2 SEMA3E PLXNA1 EPHA4 PIK3R1

Column: Table_2.XLSX-2d-Unnamed_2
Caption: For KEGG pathway analysis, in post vs. baseline contrasts (**Supplementary Table 2a**)  Click here for additional data file
Genes (79): IKBKB TBPL1 MAML2 COL9A3 IKBKG COL9A2 VWF WNT2B ATP6V1G2 FAS PRKCZ WNT7B COL4A4 ITGB4 PARD6G DLG2 ATM PTGS2 HES1 NOTCH1 FZD6 UBR4 TSC1 PXN FZD7 PARD3 RBPJL CREB5 TCF7 PPP2R5A COL4A2 PIK3R1 ITGA4 PPP2R2C CCND1 ITGB8 ISG15 GNAS WNT3 UBE3A HES5 CREB3L1 PRKACB COMP IRF1 LAMA1 COL6A2 LFNG CCND2 CCNE1 AKT3 TRAF3 TCF7L1 ATP6V1C1 SOS2 LAMC1 THBS2 PPP2R3A MDM2 TCF7L2 LAMB1 TNXB DLG1 COL4A5 LAMB3 IRF9 LAMC3 TNR VEGFA IFNAR1 ITGA8 LLGL2 AKT1 CDK6 COL4A1 PPP2R5C ATP6V1A ITGA6 ATP6V1E1

Column: Table_2.XLSX-2e-Unnamed_2
Caption: For KEGG pathway analysis, in post vs. baseline contrasts (**Supplementary Table 2a**)  Click here for additional data file
Genes (30): MAX LAMA1 CDK6 ITGA6 CASP9 COL4A5 IKBKG AKT1 AKT3 PIK3R1 PTGS2 FHIT NFKBIA CCND1 LAMC3 COL4A4 BCL2L1 BIRC2 COL4A1 LAMB3 GADD45B CCNE1 LAMB1 LAMC1 CDKN2B TRAF3 RARB BCL2 IKBKB COL4A2

Column: Table_2.XLSX-2f-Unnamed_2
Caption: For KEGG pathway analysis, in post vs. baseline contrasts (**Supplementary Table 2a**)  Click here for additional data file
Genes (27): CAMK2B ADCYAP1 KCNN1 RYR2 GNAS CREB3L1 PRKCA GCK SLC2A1 ADCY9 KCNN3 ADCY5 CACNA1F SNAP25 PDX1 ATF2 ATF6B INS CACNA1C CHRM3 GLP1R CACNA1D PRKCG PRKACB CREB5 STX1A RAPGEF4

Column: Table_2.XLSX-2h-Unnamed_2
Caption: For KEGG pathway analysis, in post vs. baseline contrasts (**Supplementary Table 2a**)  Click here for additional data file
Genes (87): RASA1 EGFR NGF ERBB3 MAPK8IP3 MKNK1 MAPK8IP1 MAPT TAOK2 MAPK12 NF1 KIT FLNC TGFB3 MAP2K6 VEGFA IGF1R PPP3CB CACNA1C RASGRP2 FGF9 INS MAP2K3 PRKCA MAPK9 ATF4 ERBB4 NFATC1 FGFR4 TAOK1 MAPKAPK3 RELA DUSP6 DUSP16 RPS6KA2 CACNA1I NTF3 FGF3 PLA2G4A FGF20 FGFR1 RASGRF2 BDNF CACNB2 PPP3CA FGF5 GADD45B NTRK2 DUSP5 CDC25B GNA12 PPM1B CACNG2 TAOK3 CACNA1G DUSP9 IKBKG PAK1 CACNA1D STMN1 MAP3K13 HSPA2 CACNA2D4 MYC NTRK1 CACNA2D3 MAP3K6 CACNA1S RASGRF1 MAP3K8 MAPK8IP2 CACNA1B GRB2 CACNA2D2 CACNA1H FGF18 RPS6KA1 SOS2 DAXX DUSP7 EFNA3 FAS PLA2G4F DUSP8 IL1RAP CACNB1 DUSP4

Column: Table_2.XLSX-2i-Unnamed_2
Caption: For KEGG pathway analysis, in post vs. baseline contrasts (**Supplementary Table 2a**)  Click here for additional data file
Genes (42): CREB3L1 ACACB STK11 PFKFB3 PPP2R5C SCD5 CPT1A PPP2R3A TSC1 TBC1D1 PRKAA2 PIK3R1 RAB10 HNF4A FOXO1 PPP2R2C CAB39 TSC2 PFKL INS IGF1R SLC2A4 PPARG ADIPOQ CREB3L2 PFKM PFKFB4 RAB2A G6PC1 PPP2R1A RAB11B RPTOR PCK2 EIF4EBP1 PRKAG2 EEF2K STRADB RPS6KB2 LIPE SIRT1 PPP2R2B PRKAA1

Column: Table_2.XLSX-2j-Unnamed_2
Caption: For KEGG pathway analysis, in post vs. baseline contrasts (**Supplementary Table 2a**)  Click here for additional data file
Genes (22): EZH2 PRDM2 ACAT2 KMT5B ACAT1 ALDH7A1 SETD2 COLGALT1 PLOD2 PIPOX SETDB2 AADAT EHMT2 SETD7 EHMT1 GCDH PRDM6 HYKK SUV39H2 NSD2 AASS SETMAR

Column: Table_2.XLSX-2k-Unnamed_2
Caption: For KEGG pathway analysis, in post vs. baseline contrasts (**Supplementary Table 2a**)  Click here for additional data file
Genes (5): PCYT1A CEPT1 PCYT2 SELENOI CHPT1

Column: Table_2.XLSX-2l-Unnamed_2
Caption: For KEGG pathway analysis, in post vs. baseline contrasts (**Supplementary Table 2a**)  Click here for additional data file
Genes (33): CACNA1I KCNK3 CACNA1C SCARB1 CACNA1S ADCY5 CAMK1D CACNA1G PDE2A ITPR2 CACNA1H ADCY9 ADCY8 ORAI1 PRKCE DAGLA CREB3L2 STAR PRKCA ITPR3 ATP2B2 LIPE ATP2B3 CALM1 PRKD1 CACNA1D CREB3L1 ATP1B1 ADCY1 ATP1A1 GNAQ CAMK4 ATF4

Column: Table_2.XLSX-2n-Unnamed_2
Caption: For KEGG pathway analysis, in post vs. baseline contrasts (**Supplementary Table 2a**)  Click here for additional data file
Genes (92): PPP3CA SEMA3B RYK SHH SMO PLXNA2 SLIT1 ROBO1 PIK3R1 NFATC2 SEMA5B SLIT3 ABLIM3 UNC5C SEMA5A MYL9 SLIT2 BMPR1B SRGAP3 DPYSL2 MYL12A SEMA4C CAMK2B PARD3 NTN4 LRRC4C SEMA3A BMP7 PLCG2 RGS3 GNAI2 PTCH1 WNT5B PARD6B EPHA2 PIK3R3 UNC5A SEMA3F NTNG1 NTN1 NTNG2 FES ABLIM2 PLXNB3 ABL1 SEMA6C PRKCZ GNAI3 RRAS LIMK2 PLXNA4 EPHB2 PPP3CC PLXNC1 WNT4 ABLIM1 EPHB4 CAMK2D NCK1 SEMA4F SSH1 SEMA7A PAK1 LRRC4 PRKCA EFNA3 EPHB1 SEMA4D ROBO2 RAC1 SEMA3E NCK2 PLCG1 PTK2 RGMA EFNB1 CXCL12 EFNA4 EFNA2 EPHA5 DPYSL5 PAK6 SRC GDF7 PLXNB2 PLXNB1 NGEF EPHA1 WNT5A NRP1 SEMA3C PLXNA1

Column: Table_2.XLSX-2o-Unnamed_2
Caption: For KEGG pathway analysis, in post vs. baseline contrasts (**Supplementary Table 2a**)  Click here for additional data file
Genes (84): PIK3R5 MEF2D SLC8A2 VDAC3 ADORA3 OPRD1 GNAI2 ATP1A3 ADRA1B GNAQ GTF2IRD1 ADCY3 VASP IRS2 CACNA1C MYLK3 SLC8A1 CALML4 MYH6 PIK3R6 CACNA1D CALM2 PLN MYL9 ATF6B KCNMB4 ADCY5 CALM1 ADRB3 MAP2K2 AKT1 PRKCE PPP1CC FXYD2 PDE3B CNGA1 EDNRB GATA4 CACNA1S CREB3L4 MYLK PDE5A ADCY1 GNAI3 PPP3CA NPR1 NPPB INSR NFATC1 PPP3CC CREB1 ATP2B4 ADORA1 KNG1 PRKG1 KCNMB2 NFATC2 ITPR1 MEF2C GNA12 ITPR2 AKT2 ATF2 ADCY2 MYLK2 CREB5 SRF VDAC1 KCNMA1 MYH7 GNA11 PLCB4 GUCY1A2 PDE2A ATP2B2 ADCY8 ATP1A2 SLC8A3 ATP1A1 IRAG1 AKT3 CALML5 NOS3 ATP2A3

Column: Table_2.XLSX-2p-Unnamed_2
Caption: For KEGG pathway analysis, in post vs. baseline contrasts (**Supplementary Table 2a**)  Click here for additional data file
Genes (96): VASP TNXB ITGB4 CAPN2 PAK6 PDGFA ACTN4 BCL2 GRB2 COL4A6 MYLK2 AKT3 FLT4 COL2A1 PXN MYL12A PDGFD THBS2 VEGFC RASGRF1 LAMA3 COL9A1 TNR VEGFA LAMA1 COL4A2 BCAR1 LAMA2 SHC4 HGF MYLK COL6A2 CCND2 PIK3R3 RELN AKT1 AKT2 CAV1 EGFR COL4A1 FLT1 COL1A2 VWF IGF1 COL6A3 ITGA2B DOCK1 ITGB3 MYL9 RAPGEF1 VAV2 COMP JUN PIP5K1C COL4A4 PRKCB THBS1 THBS3 RAC1 COL1A1 LAMA5 PAK1 LAMB1 PPP1CC LAMA4 TLN1 MYL2 SHC2 MAPK10 PARVB SHC3 ITGA2 IGF1R THBS4 CCND3 MYLK3 PDGFRB PTK2 ITGA5 ITGA11 PPP1R12B MYL7 ACTN1 PARVA VCL CRK PRKCA VEGFD COL6A1 SRC KDR PIK3R1 PDGFB LAMB4 SOS1 ITGA9

Column: Table_2.XLSX-2q-Unnamed_2
Caption: For KEGG pathway analysis, in post vs. baseline contrasts (**Supplementary Table 2a**)  Click here for additional data file
Genes (100): FGF9 PLCE1 RAC1 MAPK12 PIK3R1 EFNA3 THBS1 FGFR2 SIPA1L3 DRD2 ANGPT2 GNAO1 MAP2K2 PFN2 INSR FGF8 P2RY1 PLCG1 VEGFC RASSF5 FLT1 EPHA2 PRKCA FGF7 EFNA2 FGF1 RAPGEF3 AFDN EGFR EFNA4 AKT3 CSF1 PDGFB PIK3R3 SIPA1L2 FGF6 ITGAL IGF1 GRIN1 CALML5 MAGI3 VAV2 CALM2 ID1 CRK RALGDS RAP1GAP IGF1R ITGA2B ADCY1 ITGB2 AKT2 LPAR5 ITGB3 MAPK11 MAGI1 PDGFRB FLT4 GNAI2 SRC ANGPT1 FGF17 ADCY3 PARD3 ADCY2 PRKCB CDH1 TLN1 BCAR1 CALM1 KDR FGF2 AKT1 PLCB4 GNAS PARD6B VASP FGFR1 ADCY8 RRAS RAPGEF4 LPAR1 PDGFD HGF MRAS VEGFD PDGFA SKAP1 VEGFA GNAQ RAPGEF1 FGF18 MAGI2 RGS14 PRKCZ ADCY5 TEK CALML4 GNAI3 TIAM1

Column: Table_2.XLSX-2r-Unnamed_2
Caption: For KEGG pathway analysis, in post vs. baseline contrasts (**Supplementary Table 2a**)  Click here for additional data file
Genes (76): RAPGEF3 MAPK12 PRKACB CACNG4 CACNA2D2 AKT1 ATP2B2 ADCY1 ATP1A2 MAPK11 PIK3R5 KCNQ1 CALML4 CALM1 PPP1CC CACNA1S TPM3 ATP1A3 PPP2CA PPP2R2B CAMK2B GNAQ AKT3 TPM4 ADCY5 PPP2R2C CACNA1C ADCY2 TPM2 PLCB4 GNAS TPM1 MYL3 BCL2 TNNT2 CREB3L4 ATF2 SLC9A1 PPP2R5E GNAI3 CACNA1D RAPGEF4 PLN ADRA1B ATP2B4 SLC8A2 CALM2 SCN5A AKT2 SLC8A3 CACNA2D3 FXYD2 ATF6B PPP2R5C CACNB3 ATP2A3 CACNB4 PIK3R6 GNAI2 PPP2R1A MYH7 CREB5 PPP2CB CREM CREB1 ADCY8 MYL2 MYH6 PPP2R1B CAMK2D CACNG3 PRKCA ADCY3 SLC8A1 CALML5 ATP1A1

Column: Table_3.xlsx-3i-Unnamed_2
Caption: ‘Trial’ (COD vs. ST sprint exercise across all time points) identified 13,218 significant DMPs (**Supplementary Table 3a**)  Click here for additional data file
Genes (99): BOC ROBO3 WNT4 CDC42 PLXNA3 LRRC4C RYK NTN1 CXCL12 NRP1 SMO SEMA5A NTNG2 UNC5A FYN EPHA5 SSH2 PLCG1 PAK3 NTNG1 CAMK2D TRPC5 LIMK2 RASA1 RAC1 ABLIM2 CAMK2B SEMA4D PLXNA4 UNC5D PLXNB3 NEO1 RGMA RAC2 PARD3 SEMA6A RAF1 PLXNA2 SEMA4G TRPC4 PDK1 SEMA6C PLXNB1 UNC5C ABLIM1 ROBO1 EFNB2 CDK5 SEMA5B SRGAP3 EPHA4 SEMA3A PARD6B GNAI2 NFATC4 ABLIM3 PPP3R1 PLXNC1 WNT5A PRKCA PAK2 MET TRPC3 PAK6 DCC SSH1 DPYSL5 PTCH1 ITGB1 EPHB2 EFNA4 NCK2 CXCR4 MYL12B TRPC6 HRAS EFNA1 RHOA PRKCZ PLXNA1 CFL1 PLCG2 ILK NGEF PLXNB2 EFNA3 ROCK1 SEMA6D CAMK2G EPHB1 PAK4 ABL1 PIK3R3 WNT5B SLIT3 EFNB1 GSK3B KRAS SEMA3G

Column: Table_3.xlsx-3j-Unnamed_2
Caption: ‘Trial’ (COD vs. ST sprint exercise across all time points) identified 13,218 significant DMPs (**Supplementary Table 3a**)  Click here for additional data file
Genes (69): MCM6 ESPL1 ANAPC7 CDK4 CCND2 MAD1L1 PCNA CDKN1B ORC2 SMC1A SKP2 STAG2 CDK6 YWHAZ ANAPC11 CCNE1 CCNA1 MDM2 PRKDC ORC4 ANAPC1 RB1 CCNH MCM7 SMAD2 MAD2L1 PTTG1 CDC45 CDK2 MCM2 ABL1 STAG1 MCM3 CDKN2C CDC25B CDK7 CDC25C GSK3B WEE1 E2F2 HDAC2 MAD2L2 E2F5 CREBBP DBF4 YWHAG YWHAQ CHEK1 RBL1 E2F3 SKP1 MCM5 SMC3 CCND3 ATM MCM4 CCNB2 TFDP1 TGFB1 BUB1B RBX1 PKMYT1 TP53 GADD45B MYC CDC6 E2F4 ANAPC4 ZBTB17

Column: Table_3.xlsx-3k-Unnamed_2
Caption: ‘Trial’ (COD vs. ST sprint exercise across all time points) identified 13,218 significant DMPs (**Supplementary Table 3a**)  Click here for additional data file
Genes (120): CHMP5 TGFBR1 SNX6 AP2M1 GBF1 MDM2 PIP5K1B UBB PDCD6IP CXCR2 WIPF2 RAB11FIP5 VPS26B EHD3 PSD4 SNX12 ARF3 ARF6 CAV2 DAB2 EHD1 AP2A1 TFRC LDLRAP1 ACAP3 PARD6B VPS26A SMURF2 PIP5K1C TRAF6 VPS45 ARFGEF1 ARAP2 IL2RA RBSN HSPA2 HSPA1B HSPA1L SNX4 GRK6 DNM2 KIF5C CYTH4 CHMP4A ARPC4 IQSEC2 WASL GRK4 ASAP1 SH3GL1 FGFR3 RAB5B EPN3 IGF1R HLA-G PARD3 RHOA AGAP1 PLD2 ARRB2 WASHC4 DNM1 IQSEC1 VPS36 CAPZA2 ARFGAP2 HLA-E FOLR1 PSD3 IST1 EHD4 RNF41 CHMP7 WASHC5 LDLR SNF8 AP2A2 NEDD4 WASHC3 CAPZB ASAP2 ARFGEF2 CXCR4 RAB11FIP4 RAB5C ARPC3 CDC42 EPS15L1 HLA-A SNX5 SNX3 SH3GLB2 RUFY1 HRAS ZFYVE9 FGFR4 VPS37C SMAD2 CYTH3 HSPA1A BIN1 PRKCZ ARRB1 HLA-C ARFGAP3 ARPC5 GRK3 HLA-F GRK2 SNX2 MVB12B RAB10 CAV1 CAPZA1 PML PSD CAPZA3 ITCH NEDD4L AP2B1

Column: Table_3.xlsx-3l-Unnamed_2
Caption: ‘Trial’ (COD vs. ST sprint exercise across all time points) identified 13,218 significant DMPs (**Supplementary Table 3a**)  Click here for additional data file
Genes (235): GSTP1 MSH6 IL12A DVL2 RPS6KA5 JUN CXCL12 CTBP2 NTRK1 TP53 MYC CRKL ITGB1 FOS CTBP1 PAX8 BCL2L1 IL12B KRAS KITLG FGF2 MTOR CTNNA2 STAT3 TCF7 CDH1 HDAC2 IL23R ADCY8 DLL1 ADCY5 ABL1 TRAF2 IL12RB2 FGFR4 RB1 MITF WNT4 CDK2 POLK PTGS2 FOXO1 CDK4 RASSF1 RXRG HRAS MDM2 DCC CKS1B BCL2L11 IGF1R JAK1 LEF1 ITGA3 DAPK1 LAMA4 BIRC3 NFKB2 AXIN2 SKP2 IL2RA SKP1 ITGAV PML LRP5 MGST3 MSH2 TPM3 FLT3LG PDGFB PLCB1 FH JUP BRAF GNG12 BID CXCR4 LRP6 HMOX1 GNB5 ROCK1 E2F2 CCNE1 DLL4 PLCB3 CASP9 CTNNA3 ADCY6 GNAS PTEN DAPK3 TRAF5 WNT5A CDK6 GNG7 WNT5B PTCH2 TCF7L2 ERBB2 RET LAMA1 BBC3 GNA13 FGFR3 ARHGEF1 LAMA5 RALGDS TGFB1 EGLN1 RAC1 CDC42 NOTCH3 CDKN1B WNT2B GSTA4 GSK3B TGFBR1 RXRA RUNX1 TERT GNAQ PIK3R3 GLI3 COL4A4 EDNRB HHIP RBX1 GNB2 WNT16 F2R CALM2 PLCG1 ADCY4 CCNA1 IL15RA MET CASP7 TFG AXIN1 HEY1 RASGRP3 STAT5B IL15 ADCY9 WNT3 NOTCH2 BIRC2 EGLN2 GADD45B WNT1 GLI1 TXNRD2 WNT10A EPAS1 CALM1 APC PRKACB GNAI2 SOS2 RUNX1T1 BDKRB2 NOTCH4 IKBKG ELOC SMO PLCG2 IKBKB RAC2 CAMK2G ESR2 BAX PDGFA EML4 MLH1 LPAR1 CAMK2D ARNT RARA NQO1 RHOA WNT9B PLEKHG5 IFNAR2 E2F3 PTGER4 GLI2 NFE2L2 IL4R HES1 GNA11 NOTCH1 TXNRD1 CREBBP VEGFA ITGA6 NFKBIA NCOA4 ALK GNA12 CCND3 COL4A3 HIF1A CCND2 KIF7 CALML5 WNT10B IL3 VEGFC BAD GSTM4 FZD9 AKT3 APAF1 TRAF3 RARB ZBTB17 FZD5 COL4A1 ARNT2 RASGRP1 TGFA WNT3A SMAD2 GSTM3 BRCA2 LAMB1 COL4A2 PRKCA GRB2 RAF1 LAMA2 CAMK2B TRAF6 PTCH1 BCR

Column: Table_3.xlsx-3m-Unnamed_2
Caption: ‘Trial’ (COD vs. ST sprint exercise across all time points) identified 13,218 significant DMPs (**Supplementary Table 3a**)  Click here for additional data file
Genes (69): LSM4 TRA2A PRPF38B TCERG1 TRA2B SRSF6 SF3B3 SRSF5 PPIE SNRPG RBM25 SNRPE PRPF40A PCBP1 SNRNP200 RBMXL3 SART1 SNRPA1 LSM8 CCDC12 LSM6 PRPF18 LSM5 MAGOHB THOC1 PPIH NCBP2 DDX46 PQBP1 ACIN1 PRPF31 U2SURP RBMXL1 PUF60 SRSF3 RP9 PRPF8 SF3B5 DHX8 CTNNBL1 PHF5A SRSF7 ZMAT2 SF3B2 DHX16 PRPF3 SNRPC DDX23 SNRPF HNRNPC SF3B4 HSPA1A SNRNP40 DDX5 HSPA1L HNRNPM CHERP PLRG1 HSPA1B HNRNPK SF3A3 DDX42 SNRPB HSPA2 LSM2 SRSF10 PRPF4 SMNDC1 ISY1
